Gene lists read by software from the paper's tables and supplementary files (Rummagene). Names were converted to human gene symbols, whatever the organism studied; row order is not kept.

Genes (7): COL3A1, COL4A3, DSG4, FABP3, PDK4, TINAGL1, UQCR10
Column: dddt-19-2979.nxml-Table_2-Protein_Symbol

Genes (6): GPT, NEB, PKP1, RBP4, SNRPD1, TTR
Column: dddt-19-2979.nxml-Table_3-Protein_Symbol

Paper: PMC12011038
